Paper: PMC6004695
Gene lists read by software from the paper's tables and supplementary files (Rummagene). Names were converted to human gene symbols, whatever the organism studied; row order is not kept.

Column: 12862_2018_1199_MOESM7_ESM.xlsx-Category_1-Human_Gene_Symbol_and_Link; 12862_2018_1199_MOESM1_ESM.xlsx-Category_1-Unnamed_1
Caption: as FST and DXY are measures of divergence (Table 3, Additional files 6 and **7**)  Divergence outliers within the SFARI ASD-risk genes between cavefish and surface fish based on three metrics (i.e. top 5% for FST, top 20% for DXY, and P < 0.05 for hapFLK). (XLSX 466 kb)
Genes (19): ADNP, ANK2, ARID1B, ASH1L, ASXL3, CHD8, CUL3, DSCAM, DYRK1A, GRIN2B, KMT5B, MYT1L, POGZ, PTEN, SCN2A, SETD5, SHANK3, SYNGAP1, TBR1

Column: 12862_2018_1199_MOESM7_ESM.xlsx-Category_2-Human_Gene_Symbol_and_Link; 12862_2018_1199_MOESM1_ESM.xlsx-Category_2-Unnamed_1
Genes (42): ANKRD11, BCKDK, BCL11A, CACNA1H, CACNA2D3, CHD2, CNTN4, CNTNAP2, CTNND2, DEAF1, ERBIN, FOXP1, GABRB3, GIGYF2, GRIP1, ILF2, INTS6, IRF2BPL, KAT2B, KATNAL2, KDM5B, KMT2A, KMT2C, MAGEL2, MBOAT7, MECP2, MED13L, MET, NCKAP1, NLGN3, NRXN1, PTCHD1, RANBP17, RELN, RIMS1, SHANK2, SLC6A1, SPAST, TRIP12, USP7, WAC, WDFY3

Column: 12862_2018_1199_MOESM7_ESM.xlsx-Category_3-Human_Gene_Symbol_and_Link; 12862_2018_1199_MOESM1_ESM.xlsx-Category_3-Unnamed_1
Genes (139): ACHE, ADA, AHDC1, AKAP9, AMPD1, AMT, ANXA1, APH1A, ASTN2, ATP10A, ATP2B2, AUTS2, AVPR1A, CACNA1D, CACNA1E, CACNB2, CAPRIN1, CC2D1A, CCT4, CDC42BPB, CEP41, CGNL1, CHRNA7, CIB2, CIBAR2, CNR1, CNTN5, CNTN6, CNTNAP4, CTCF, CTNNB1, CTTNBP2, CUL7, CUX1, DAPP1, DDX3X, DENR, DIP2A, DISC1, DNMT3A, DOCK8, DPP10, EFR3A, EHMT1, ELAVL3, ELP4, EMSY, EP400, ETFB, FBN1, FOXP2, GIGYF1, GPC4, GPHN, GRIK2, GRIK5, GRIN1, HECW2, HMGN1, ITGB3, KAT6A, KCNJ10, KCNQ2, KCNQ3, KDM5C, KDM6B, KIAA1586, KIRREL3, KMT2E, LAMB1, LMX1B, LZTR1, MACROD2, MBD5, MFRP, MTOR, MYO9B, NAA15, NAV2, NEXMIF, NINL, NLGN4X, NR3C2, NRXN3, NUAK1, OPHN1, OR52M1, OXTR, P2RX5, P4HA2, PAH, PAX5, PHF2, PHRF1, PLCB1, PLXNA4, PON1, PREX1, PRICKLE1, PRICKLE2, PRKCB, PRKN, PRODH, PTK7, PYHIN1, RAB2A, RBFOX1, ROBO2, SBF1, SEMA5A, SETBP1, SETD2, SHANK1, SHOX, SLC12A5, SLC38A10, SLC6A3, SLC7A3, SMARCC2, SPARCL1, STXBP1, STXBP5, TBL1XR1, TCF20, TCF7L2, TERF2, TMLHE, TNRC6B, TRIO, TRPC6, TRPM1, UBE3A, UBE3C, UBR5, USP45, VIL1, WWOX, ZBTB20, ZMYND11

Column: 12862_2018_1199_MOESM7_ESM.xlsx-Category_4-Human_Gene_Symbol_and_Link; 12862_2018_1199_MOESM1_ESM.xlsx-Category_4-Unnamed_1
Genes (243): ABAT, ABCA10, ACE, ADCY5, ADK, ADORA2A, ADRB2, AFF2, AGAP1, AGBL4, AGMO, AGTR2, APBA2, AR, ARHGAP32, ARNT2, ASMT, ATRX, BICDL1, BRCA2, C4B, CA6, CACNA1F, CACNA1G, CACNA1I, CADM1, CADPS2, CAMK4, CAPN12, CCDC88C, CCDC91, CDH10, CDH22, CDH8, CDH9, CIMAP1D, CLN8, CLTCL1, CNTNAP5, CTNNA3, CYLC2, CYP11B1, DDX53, DIPK2A, DIXDC1, DLGAP2, DLX2, DLX6, DMXL2, DNER, DOCK1, DPP4, DPP6, DPYD, DRD3, DST, DUSP15, DVL3, DYDC1, DYDC2, EIF3G, EIF4E, ELAVL2, EN2, EP300, EPC2, ERG, ERMN, ESR2, ESRRB, EXT1, FABP5, FBXO33, FBXO40, FEZF2, FHIT, FRK, GABRA4, GALNT13, GALNT14, GAS2, GLIS1, GLO1, GNB1L, GOLM2, GPC6, GPR37, GPR85, GPX1, GRID2, GRIN2A, GRM7, GSTM1, GTF2I, GUCY1A2, HLA-A, HLA-B, HNRNPH2, HOMER1, HRAS, HS3ST5, HSD11B1, HTR1B, HTR3A, HTR3C, HYDIN, ICA1, IL1R2, IL1RAPL1, IL1RAPL2, INPP1, JMJD1C, KCNMA1, KCTD13, KDM4B, KHDRBS2, KRR1, LAMA1, LEP, LMX1B, LRBA, LRFN5, LRP2, LRRC1, LZTS2, MAOA, MAPK3, MARK1, MBD1, MBD3, MBD4, MCM4, MCPH1, MDGA2, MEF2C, MIB1, MNT, MRTFB, MSR1, MTF1, MTHFR, MYH4, MYO16, NAALADL2, NBEA, NCKAP5, NCOR1, NDUFA5, NEO1, NFIA, NLGN1, NLGN4Y, NPAS2, NR2F1, NRCAM, NRP2, NRXN2, NSMCE3, NTNG1, NTRK1, NTRK3, NUP133, NXPH1, OR1C1, OR2M4, OR2T10, OTX1, OXT, PARD3B, PCDH10, PCDH15, PCDH9, PER1, PHIP, PIK3CG, PITX1, PLN, PPP1R1B, PPP2R1B, PPP2R5D, PRKDC, PSD3, PTBP2, PTGS2, PTPN11, RAB39B, RAPGEF4, REEP3, RERE, RGS7, RHOXF1, RIMS3, RIT2, RNF135, RPL10, RPS6KA2, RPS6KA3, SATB2, SCFD2, SCN4A, SDC2, SETDB1, SETDB2, SEZ6L2, SGSM3, SIN3A, SLC1A1, SLC22A15, SLC22A9, SLC25A12, SLC27A4, SLC4A10, SLC6A4, SLC6A8, SLC9A9, SND1, SNTG2, SOX5, ST7, STK39, STYK1, SYN1, SYNE1, SYT17, TBC1D5, TBL1X, TBX1, TDO2, TERB2, TSHZ3, TSPAN7, TSPOAP1, TTN, UBE2H, VASH1, VSIG4, WNK3, XPO1, YWHAE, ZNF292, ZNF559, ZNF713, ZWILCH

Column: 12862_2018_1199_MOESM1_ESM.xlsx-Category_S-Unnamed_1
Caption: [30]. We found that 92.5% of 493 human ASD-risk genes (SFARI Gene database Category **1**)  Gene expression changes in A. mexicanus orthologs of SFARI genes (Category 1 to 4 and Category S in in March 2017). (XLSX 217 kb)
Genes (89): ADNP, ADSL, AHDC1, AHI1, ALDH5A1, ALG6, ANKRD11, ARID1B, ARX, ASXL3, ATP1A3, BCL11A, BRAF, C12orf57, CACNA1C, CDKL5, CHD2, CHD7, CHD8, CHKB, CNTNAP2, DDX3X, DEAF1, DHCR7, DMD, DMPK, DYRK1A, EHMT1, EP300, FMR1, GATM, HCN1, HDAC4, HEPACAM, HERC2, HOXA1, IQSEC2, KAT6A, KMT2A, MAGEL2, MBD5, MBOAT7, MECP2, MEF2C, NF1, NFIX, NIPBL, NR2F1, NSD1, NTNG1, OCRL, PACS1, PAX6, PCCA, PCCB, PCDH19, PIK3R2, POGZ, PPP2R5D, PRKD1, PRODH, PTEN, PTPN11, RAI1, RERE, RNF135, RPS6KA3, SATB2, SCN1A, SETD5, SGSH, SHANK3, SIN3A, SLC1A2, SLC9A6, SMARCA2, SNX14, STXBP1, SYNE1, SYNGAP1, TAF1, TCF4, TSC1, TSC2, UBE3A, UPF3B, VPS13B, WAC, ZBTB20

Column: 12862_2018_1199_MOESM9_ESM.xlsx-results_scaffold-Unnamed_1
Caption: quantitative trait locus (QTL) intervals for behavioral and sensory traits (Fig. 1, Additional file **9**)  ASD genes under diversification/positive selection and under QTL intervals. (XLSX 71 kb)
Genes (129): ABCA10, ADA, ADK, ADRB2, AHDC1, ANXA1, ARHGAP32, ARID1B, ARX, ATP1A3, AUTS2, AVPR1A, BRCA2, C12orf57, C4B, CACNA1F, CACNA1G, CACNA1H, CACNA1I, CADM1, CAMK4, CCDC88C, CCT4, CEP41, CHD7, CNTNAP2, CNTNAP5, CTNND2, CUL3, CUX1, CYP11B1, DDX3X, DEAF1, DIP2A, DLGAP2, DLX6, DMD, DMPK, DMXL2, DOCK8, DPP4, DPP6, DRD3, DSCAM, DST, DYRK1A, EHMT1, EP300, EPC2, ERBIN, ESR2, EXT1, FHIT, FRK, GABRA4, GATM, GIGYF1, GIGYF2, GLO1, GNB1L, GPHN, GPR37, GRIN1, GRIN2A, GRIP1, GSTM1, HDAC4, HEPACAM2, HOXA1, HS3ST5, HYDIN, IL1RAPL2, INPP1, JMJD1C, KCTD13, KDM5B, KDM6B, KHDRBS2, KMT2E, KMT5B, KRR1, MARK1, MBD1, MRTFB, MYO16, NBEA, NCKAP1, NDUFA5, NFIX, NR3C2, NRCAM, NRXN1, PAX6, PCDH9, PER1, PLXNA4, PRICKLE1, PRKCB, PRODH, PTCHD1, RAPGEF4, REEP3, RGS7, RIMS1, SCN1A, SEZ6L2, SGSH, SHANK3, SLC1A2, SLC22A15, SLC25A12, SLC38A10, SLC6A1, SNTG2, SNX14, SPAST, STXBP1, STYK1, TERF2, TMLHE, TNRC6B, TSC1, TSPAN7, TTN, VPS13B, WAC, WWOX, ZMYND11, ZNF292

Column: 12862_2018_1199_MOESM4_ESM.xlsx-Additional_file_4_1-Unnamed_1
Caption: cohorts, in which the expression direction—down or up regulation—is not taken into account [30, **4**]  The direction of gene regulation (up or down) seen in A. mexicanus with that seen in ASD patients versus controls. (XLSX 559 kb)
Genes (102): ABHD3, ACKR3, ACTG2, ADGRG1, ADM, AHI1, ALAD, ALPK1, ANKRD22, ANXA1, AQP4, ATF3, BAG3, CCL17, CD160, CHI3L1, CLIC1, CNN3, COL4A1, COX7B, CTNNB1, CX3CR1, CXCL10, CXCR4, CYC1, CYFIP1, DLX1, DNASE1L3, DRD4, FOSL1, GAD1, GADD45B, GRIA3, GZMB, H1-2, H2BC5, H3C10, HCK, HLA-DQA1, HSPB1, IFITM2, IFITM3, IGF2BP1, IL2RA, IL2RB, ITGB2, KIF1B, KIR3DL2, LAMP2, LRP6, MECP2, MIA, MKNK2, MSI2, MSN, NDUFA2, NDUFAF5, NDUFB3, NDUFB5, NEURL3, NKG7, P2RX5, P4HA1, PALLD, PAM, PARP9, PIR, PITPNC1, PRF1, PTTG1IP, PXDN, RELL2, RELN, RPS21, S100A10, SCARA3, SDC2, SERPINA1, SERPINH1, SERTAD1, SFTPA2, SHANK3, SLC38A2, SLC9A9, SPON2, STOM, SYCE1, TAGLN2, TAP1, TBX21, TENT5C, TET1, TIMP1, TMBIM1, TMEM40, TNFRSF19, TNPO1, UBD, WWTR1, YAP1, YBX3, ZFP36L1

Column: 12862_2018_1199_MOESM4_ESM.xlsx-Additional_file_4_2-Unnamed_1
Genes (75): ACKR3, ADM, AHI1, ALCAM, ANO6, ANXA1, AQP4, BAG3, CAMK2A, CLIC1, CLIC4, CNN3, COL4A1, CRYAB, CSRP2, DLG3, DLX1, DNAJB6, ELAVL1, ELOVL5, FERMT2, FGF12, FGF2, FOXO1, GADD45B, GNG5, H1-2, H2BC5, HEBP2, HMG20B, IFITM2, IFITM3, ITGAV, ITPKB, KCNJ4, KIF1B, LRRC32, LRRC73, MID1, MKNK2, MLIP, MSI2, MSN, NUP93, P4HA1, PALLD, PCBD1, PIR, PITPNC1, PTPN3, PTTG1IP, RASGRP2, RELL2, RHOBTB3, RPS21, S100A10, SCARA3, SDC2, SERTAD1, SLC9A9, ST6GALNAC5, STOM, TAGLN2, TAP1, TCEAL9, TIMP1, TIPARP, TMBIM1, TNFRSF1B, TNPO1, USP3, WDR1, YAP1, YBX3, ZFP36L1
